Gene lists read by software from the paper's tables and supplementary files (Rummagene). Names were converted to human gene symbols, whatever the organism studied; row order is not kept.

Genes (98): ERAP2 ITPR3 NMUR2 HK2 ALOX5 ACHE NPC1L1 RNASE1 IMPDH2 ANPEP CA7 ADCY10 DHFR P2RY6 HRAS PTPN22 CASP8 P2RY1 CA1 AMY2A YARS1 LGALS3 SLC19A1 ENPEP CA9 HSP90AA1 FGF2 NEU2 P2RY4 FOLR1 NAALAD2 PDE5A POLD1 RNASEL EGLN1 FDFT1 HPRT1 SQLE F10 DNPH1 SLC46A1 EIF4E CA12 NPPA EP300 ADRA2A CASP7 KDM4C TNF KDM5A NEU4 POLA1 DNMT1 TYMS ADRA2C ASNS P2RY2 P2RY11 CD38 POLB TMPRSS15 DNMT3B ABCB1 KCNA3 ERAP1 PTGS2 RPS6KA3 GAA XDH CA2 P2RY12 HK1 NQO2 LAP3 CA4 MAPK14 NRP1 IL2 POLG CASP1 ADORA1 SELP MAG PRSS1 KDM4D CASP6 GART CASP3 CA13 EGFR FOLH1 ALDH2 NOX4 RNASE2 MGAM AKR1B1 FPGS MME
Column: pone.0318031.s016.xlsx-Scutellarin-Unnamed_1

Genes (91): PHLPP2 ADORA3 HTR1D HASPIN JAK3 HTR4 PPARG HRH4 CASR AKT1 BAZ2A PLD1 KCNMA1 PGGT1B LRRK2 KCNH2 IRAK4 CTSC DPP9 CHRNA4 FLT3 ADRA2C SIGMAR1 CHRNA7 PRCP TSPO SLC47A1 PIM2 HTR1B DRD2 HTR1F PREP DRD3 CHKA HTR1E CHRM4 SLC6A2 SLC6A4 PRKCE PDE8B PIM1 FAP CYP2D6 CHRNA3 PRKCH ADRA1B SLC18A2 NPY1R SLC6A3 RBP4 ADRB3 NQO2 RPS6KA5 FDFT1 CCL2 PKN1 TLR9 CHRM5 HTR5A SRC KIF11 NOS2 ADRA2B HTT CYP2C19 HTR2A UTS2R DRD4 CA7 HTR7 PBK TRPA1 MET JAK2 DRD1 NOS1 HTR1A ADRB1 CCR5 PRKCB HTR2C PRKCQ JAK1 HTR6 MPO TYK2 LIPE MYLK TRPM8 SCN4A GRIN2B
Column: pone.0318031.s016.xlsx-Lidocaine-Unnamed_1

Paper: PMC11785270
